Paper: PMC11225160
Source: Rummagene, which extracts columns of genes from supplementary tables. Genes are given as human symbols even where the study used another organism, and not in the table's order.

Column: 12890_2024_3132_MOESM1_ESM.docx-1-gene
Genes (935): A2ML1, AADAC, ABCA3, ABCA8, ABCC2, ACADL, ACE2, ACKR1, ACOXL, ACTL8, ADAMTS8, ADGRD1, ADGRF4, ADGRF5, ADGRG3, ADH1B, ADHFE1, AFF3, AGER, AGTR2, AHNAK2, AIM2, AK4, AKAP12, AKAP14, AKR1B10, AKR1B15, ALB, ALDOB, ALKAL2, ALOX15, ALOX15B, ALPG, ALPL, AMH, ANKFN1, ANKRD45, ANLN, ANXA13, ANXA8, APCDD1L, APOA1, APOBEC3B, APOBEC4, APOD, APOH, AQP3, AQP4, AQP5, AQP7, AREG, ARHGAP11A, ARHGEF39, ARHGEF4, ARTN, ASF1B, ASPG, ASPH, ASPM, ATAD2, ATOH8, ATP13A4, ATP1A2, ATP1B2, ATP8B3, AUNIP, AURKA, AURKB, AVPR1A, AZU1, B3GNT5, B4GALNT1, BCAN, BCL2L10, BEND6, BIRC5, BLK, BLM, BMAL2, BORA, BPIFB1, BRCA1, BRCA2, BRIP1, BTG2, BTNL9, BUB1, BUB1B, C11orf16, C11orf97, C12orf56, C13orf46, C16orf89, C18orf54, C1QL1, C1QTNF7, C1orf116, C1orf87, C22orf15, C2CD4A, C4BPA, C5orf34, C6, C6orf118, C7, C8orf34, CA2, CA3, CA4, CABCOCO1, CACNA2D2, CAMK2N2, CAPN3, CAPN6, CAPS, CAPSL, CASQ2, CBX2, CCDC17, CCDC170, CCDC187, CCDC190, CCDC33, CCDC60, CCDC78, CCL26, CCL7, CCL8, CCNA2, CCNB1, CCNB2, CCNE1, CCNE2, CCT6A, CD109, CD1A, CD1B, CD1C, CD1E, CD207, CD274, CDA, CDC20, CDC25A, CDC25C, CDC45, CDC6, CDC7, CDCA2, CDCA3, CDCA4, CDCA5, CDCA8, CDCP1, CDH2, CDH3, CDHR3, CDHR4, CDK1, CDK5R1, CDK5R2, CDK6, CDKL2, CDKN2A, CDKN3, CDT1, CEACAM4, CEBPA, CENPA, CENPE, CENPF, CENPH, CENPI, CENPK, CENPM, CENPN, CENPO, CENPU, CENPW, CEP55, CFAP100, CFAP141, CFAP144, CFAP161, CFAP210, CFAP221, CFAP276, CFAP43, CFAP52, CFAP53, CFAP57, CFAP58, CFAP65, CFAP73, CFAP77, CFAP90, CFAP91, CGA, CHAD, CHEK1, CHIA, CHIT1, CHRDL1, CHRNA9, CIBAR2, CIDEC, CIMAP3, CIMIP1, CIMIP2B, CIP2A, CIT, CKAP2, CKAP2L, CKS1B, CLDN18, CLDN2, CLEC3B, CLEC4F, CLGN, CLIC5, CLSPN, CLTRN, CLU, CLXN, CMKLR2, CNGA4, CNMD, CNTN6, COCH, COL11A1, COL12A1, COL22A1, COL7A1, COXFA4L3, CPAMD8, CPB2, CPM, CPS1, CR2, CRHR2, CRTAC1, CRYBG2, CRYM, CSAG1, CSAG3, CST5, CTSG, CTSH, CTSV, CXCL5, CYP24A1, CYP2A6, CYP2B6, CYP2F1, CYP4B1, CYP4F11, CYP4F3, CYS1, DAPK2, DBF4, DCBLD2, DCDC2B, DDIAS, DEPDC1, DEPDC1B, DES, DIAPH3, DKK1, DLC1, DLEC1, DLGAP5, DLL3, DLX3, DLX5, DLX6, DMBT1, DNAAF1, DNAAF6, DNAH12, DNAH6, DNAH9, DNAI1, DNAI2, DNAI3, DNAI7, DNAJC6, DNASE2B, DNER, DNMT3B, DRC1, DRC3, DRC5, DRC7, DSC3, DSCC1, DSG3, DSP, DTHD1, DTL, DUOX1, DUOXA1, DYNLRB2, DYNLT5, E2F1, E2F2, E2F7, E2F8, ECRG4, ECT2, ECT2L, EFCAB12, EFHB, EGLN3, EID3, ELANE, ELN, ELOVL4, ELOVL6, EME1, ENKUR, ENPP1, EPGN, EPYC, ERCC6L, EREG, ERICH3, ERN2, ERO1A, ERVMER34-1, ESCO2, ESPL1, ESYT3, EXO1, EZH2, F11, F12, FADS6, FAIM2, FAM107A, FAM111B, FAM133A, FAM171A2, FAM216B, FAM81B, FANCB, FANCI, FBN2, FBXL13, FBXO32, FBXO5, FCER1A, FCER2, FCGBP, FCN3, FCRL1, FDCSP, FEN1, FGB, FGF12, FGFBP1, FHL1, FHL5, FHOD3, FIBCD1, FLACC1, FLNC, FOLR1, FOSB, FOSL1, FOXM1, FRMD5, FSCN1, FSD1, G6PD, GABRA3, GAL, GALNT13, GAP43, GAPDH, GAS2L2, GCLC, GCLM, GDA, GDF10, GFRA1, GGH, GGT6, GGTLC1, GINS1, GINS2, GINS4, GJB2, GJB3, GKN2, GLB1L3, GLDC, GNG4, GNMT, GNPNAT1, GPC2, GPC6, GPIHBP1, GPR19, GPR37, GPRIN1, GRAMD1B, GREB1, GREB1L, GREM1, GTSE1, H1-3, H1-5, H2AC11, H2AC12, H2AC14, H2AC16, H2AC21, H2AC4, H2BC10, H2BC11, H2BC13, H2BC17, H2BC3, H3C11, H3C13, H3C2, H3C3, H3C7, H4C2, H4C4, HAPLN1, HAS3, HASPIN, HBQ1, HELLS, HES2, HHATL, HHIP, HHIPL2, HIGD1B, HILPDA, HJURP, HLA-DQB2, HLF, HMGA1, HMGA2, HMMR, HOATZ, HOPX, HOXA1, HOXA10, HOXD1, HOXD10, HOXD13, HPDL, HROB, HSD17B13, HSD17B6, HSF2BP, HSPA6, HTR1D, HTR3A, IGF2BP1, IGF2BP2, IGF2BP3, IGFALS, IGFBP1, IGSF9B, IL11, IL12RB2, IL1A, IL1R2, IL20RB, IL23A, IL33, IL36RN, IL5RA, INA, INCENP, INMT, INSL4, INSYN1, IQGAP3, IRX1, IRX6, ITGA5, ITGA9, ITIH5, ITLN1, JCHAIN, KCND2, KCNF1, KCNJ15, KCNK17, KCP, KIAA0319, KIF11, KIF14, KIF15, KIF18A, KIF18B, KIF1A, KIF20A, KIF20B, KIF23, KIF2C, KIF4A, KIFC1, KIR2DL4, KLF15, KLK1, KLK6, KLK8, KNL1, KNSTRN, KPNA2, KRT16, KRT6A, KRT6B, KRT81, KRT83, KYNU, L1CAM, LAMA1, LAMC2, LDHC, LEFTY2, LGI3, LHFPL3, LIN28A, LMNB1, LOC102724197, LOXL2, LRP4, LRRC18, LRRC36, LRRC46, LRRC55, LRRC71, LRRK2, LTF, LY6G6C, LY6K, LYPD3, LYPD5, LYPD6, MACROD2, MAD2L1, MAGEA1, MAGEA10, MAGEA12, MAGEA3, MAGEA6, MAGEB2, MAGEC1, MAGEC2, MAMDC2, MAP6, MAST1, MAT1A, MCM10, MCM2, MCM4, MCM6, MCM7, MEGF11, MEIOB, MELK, MELTF, MET, MFAP4, MFAP5, MGAT5B, MGP, MKI67, MLLT11, MME, MMP12, MMP3, MORN5, MPP2, MS4A1, MS4A15, MS4A2, MS4A8, MSLN, MTBP, MTFR2, MTHFD2, MUCL3, MYBL1, MYBL2, MYBPHL, MYEOV, MYO3B, MYOZ1, NAMPT, NAPSA, NCAPD2, NCAPG, NCAPG2, NCAPH, NDC80, NECAB2, NEFH, NEIL3, NEK2, NEK5, NFIX, NGEF, NHLRC4, NIPAL4, NKAIN1, NKAIN4, NLGN4X, NME9, NPR1, NPTX2, NR0B1, NTSR1, NUDT11, NUF2, NWD1, NXF3, NXPH4, ODAD1, ODAD4, OGDHL, OGN, OIP5, OMG, ORC1, ORC6, ORM1, ORM2, PACRG, PADI3, PARPBP, PAX7, PAX8, PAX9, PBK, PCDH7, PCDHB8, PCLAF, PCSK1, PCSK2, PDE10A, PEBP4, PFKFB4, PFKP, PFN2, PGC, PI16, PI3, PIF1, PIGR, PIMREG, PITX1, PKIB, PKMYT1, PKP2, PLA2G10, PLA2G12B, PLA2G1B, PLA2G2A, PLA2G4F, PLAC9, PLAU, PLEKHH1, PLIN5, PLK1, PLK4, PLOD2, PLPPR1, PMAIP1, PNCK, POC1A, POLE2, POLQ, POLR3G, POPDC3, PPP1R3G, PPP2R2C, PRAME, PRDM16, PRG4, PRIM1, PRR11, PRSS3, PSAT1, PSRC1, PTCHD4, PTGDS, PTGES, PTHLH, PTPRH, PTPRN, PTPRT, PYGL, RAB3B, RACGAP1, RAD51, RAD51AP1, RAD54L, RAP1GAP, RCOR2, RDM1, RECQL4, RETN, RFC3, RFC4, RGS20, RGS22, RHCG, RHOBTB2, RHOF, RHOV, RIC3, RNASE1, RNFT2, ROBO2, ROPN1L, RPL39L, RRM2, RSPH1, RSPH4A, RSPO1, RSPO2, RSPO3, RTN4RL1, RUMY2, RUNDC3A, RXRG, S100A12, S100A2, S100A7, S100A8, SACK1A, SACK1B, SACK1D, SACK1F, SAPCD2, SAXO2, SBSN, SCG3, SCGB1A1, SCGB2A1, SCGB3A1, SCGB3A2, SCML2, SCN4B, SCN7A, SCNN1B, SCNN1G, SCTR, SCUBE2, SEC14L6, SELENBP1, SEMA3A, SEPTIN3, SERPINA5, SERPINA6, SERPINB3, SERPINB4, SERPINB5, SERPINB7, SERPIND1, SERPINE2, SFRP5, SFTPA1, SFTPA2, SFTPB, SFTPC, SFTPD, SGCA, SGO1, SGO2, SHCBP1, SHE, SHOX2, SKA1, SKA3, SLAMF9, SLC10A2, SLC13A2, SLC15A1, SLC16A1, SLC16A11, SLC16A12, SLC16A3, SLC1A7, SLC22A3, SLC22A31, SLC25A21, SLC26A9, SLC2A1, SLC34A3, SLC35G2, SLC46A2, SLC47A1, SLC5A9, SLC6A4, SLC7A10, SLC7A11, SLC7A5, SLCO4A1, SLIT3, SLPI, SMC1B, SNTN, SORCS2, SOX15, SP6, SP8, SPAG5, SPAG6, SPAG8, SPATA18, SPC24, SPC25, SPDYC, SPEF1, SPHK1, SPINK13, SPINK14, SPINK5, SPMIP6, SPMIP8, SPOCD1, SPOCK1, SPRED3, STAC2, STC1, STC2, STEAP1, STIL, STMND1, STOML3, STRIP2, SUSD2, SV2A, SYBU, SYNDIG1L, SYNGR4, SYT1, SYT13, TACC3, TAF7L, TCF21, TDRD10, TEDC2, TEKT1, TEKT2, TENM3, TESMIN, TFAP2A, TFRC, TGFBI, TICRR, TIMP4, TINAG, TK1, TM4SF20, TMEM100, TMEM132D, TMEM145, TMEM158, TMEM163, TMEM171, TMEM213, TMPRSS11E, TMPRSS2, TNFRSF13B, TNNT1, TNS4, TNXB, TOGARAM2, TOP2A, TPPP3, TPSB2, TPX2, TRIM9, TRIP13, TROAP, TRPM8, TSNAXIP1, TSPAN19, TTC29, TTK, TTLL10, TUBA4B, TUBB2B, TWIST1, TXNRD1, TYMS, UBE2C, UBE2S, UBE2T, UCHL1, UCK2, UGT1A6, UGT2B15, UGT8, UHRF1, UPK1B, VCX, VEGFC, VEGFD, VEPH1, VGF, VIPR1, VSIG2, VWA3A, VWA3B, VWDE, WDHD1, WDR38, WDR62, WDR76, WFDC12, WFDC5, WIF1, XRCC2, YBX2, ZBBX, ZBTB16, ZDHHC11B, ZIC2, ZMYND10, ZNF367, ZNF385B, ZNF474, ZWINT, ZYG11A
